Gene lists read by software from the paper's tables and supplementary files (Rummagene). Names were converted to human gene symbols, whatever the organism studied; row order is not kept.

Genes (7): ALB, ANXA3, CSTA, GC, IL1RN, SOD1, TXN
Column: fphys-06-00151.nxml--Unnamed_0
Caption: differentially expressed with impending PTL in asymptomatic and symptomatic women are summarized in Table **3**  Putative biomarkers associated with preterm labor compared to term laborIL1RNCSTATXNSOD1ALBGCANXA3References

Paper: PMC4429550
